Paper: PMC9410316
Gene lists read by software from the paper's tables and supplementary files (Rummagene). Names were converted to human gene symbols, whatever the organism studied; row order is not kept.

Column: jpm-12-01297.nxml--Unnamed_0
Caption: Pharmacogenomic variants were common and are reported in **Table 2**  Pharmacogenomic genotype frequencies of family medicine patients. There were no carriers of CACNA1S, CFTR, CYP2C19, HLA-B, or RYR1 variant allelesAnyCYP4F2SLCO1B1VKORC1CYP2C9CYP3A5DPYDTPMTCYP2D6G6PD
Genes (9): APOB, BRCA2, CACNA1S, DSC2, KCNQ1, LDLR, MUTYH, SCN5A, SDHB

Column: jpm-12-01297.nxml--Variant
Genes (5): CYP2C9, CYP2D6, CYP4F2, SLCO1B1, VKORC1
